Paper: PMC5642608
Source: Rummagene, which extracts columns of genes from supplementary tables. Genes are given as human symbols even where the study used another organism, and not in the table's order.

Column: oncotarget-08-70916-s002.xlsx-Table-Supplementary_Table_1_Primers_for_Q-RT-PCR
Caption: based on the threshold cycle (Ct) as 2-D(DCt) method. Primer sequences are listed in **Supplementary Table 1**
Genes (11): MMP2, BGLAP, RUNX1, RUNX2, LDHA, MMP14, MMP9, VEGFA, IBSP, MMP13, SPP1
